Paper: PMC12092330
Gene lists read by software from the paper's tables and supplementary files (Rummagene). Names were converted to human gene symbols, whatever the organism studied; row order is not kept.

Column: 12672_2025_2683_MOESM1_ESM.docx-0-Gene; 12672_2025_2683_MOESM1_ESM.docx-1-Gene; 12672_2025_2683_MOESM1_ESM.docx-2-Gene
Genes (57): SNRPB2 POLR2C TMEM43 IFI44 PREX1 NINJ1 PI16 PYGL FAHD2B MAD2L2 BBS2 TRIB2 BEGAIN B9D2 TMEM91 PPTC7 PNOC IKZF1 ODAD4 DEGS1 GZMB PLEKHO2 LILRA4 SLC44A1 MB21D2 RPL3L KLHL5 FAM153A CXCL16 PTTG1IP CREB5 IL7R OPN3 APOBEC3H CD37 ACTR1B PDGFB RPH3A NAMPT ACADVL MAN2C1 SKAP2 MX1 ZCRB1 PIM3 GYPB SLC38A11 PEA15 TEAD2 TMEM268 LAG3 ZNF600 TPMT MYD88 TESK2 TLR4 ENGASE
